Paper: PMC3809058
Source: Rummagene, which extracts columns of genes from supplementary tables. Genes are given as human symbols even where the study used another organism, and not in the table's order.

Column: v1.xml-Table_1-JBTS
Genes (17): AHI1 ARL13B CC2D2A CEP290 CEP41 CPLANE1 INPP5E KIF7 NPHP1 OFD1 RPGRIP1L TCTN1 TCTN3 TMEM231 TMEM237 TMEM67 ZNF423

Column: v1.xml-Table_1-Gene
Genes (18): AHI1 ARL13B CC2D2A CEP290 CEP41 INPP5E KIF7 NPHP1 TCTN1 TCTN2 TCTN3 TMEM138 TMEM216 TMEM231 TMEM237 TMEM67 TTC21B ZNF423
